Source: Rummagene, which extracts columns of genes from supplementary tables. Genes are given as human symbols even where the study used another organism, and not in the table's order.

Genes (8): BGLAP BMP2 GAPDH HES1 KDM1A NOTCH1 RUNX2 SMAD4
Column: 13287_2021_2495_MOESM6_ESM.docx-0-Gene
Caption: USA. Relative expression levels of mRNA and miRNA were normalized to GAPDH mRNA and U**6**  Additional file 6: Table S2. Sequences of the primers for qRT-PCR

Paper: PMC8296522
